Paper: PMC10318157
Source: Rummagene, which extracts columns of genes from supplementary tables. Genes are given as human symbols even where the study used another organism, and not in the table's order.

Column: DataSheet1.xlsx-TableS1-Unnamed_1
Caption: Click here for additional data file
Genes (67): SIGLEC5, DYSF, PDE4B, ELANE, CYP4F3, CYBB, FCGR3B, KCNJ15, S100A12, CPPED1, MAPK1, ALPL, CREB5, MGAM, RIPK3, LILRB2, CXCR2, F3, SLC22A4, G0S2, IL1B, SLC25A37, MAPK3, RIPK1, FPR1, CXCR1, IL17A, TLR8, CSF3R, TLR7, TLR2, MMP9, SIGLEC14, MPO, PTAFR, MTOR, PADI4, IL6, ENTPD4, TLR4, KCNN3, CEACAM3, FCAR, ATG7, CXCL8, BST1, TNF, DNASE1, MME, HMGB1, CRISPLD2, AKT2, CSF3, HPSE, CTSG, ITGB2, PIK3CA, SELPLG, CLEC6A, AKT1, SELP, TNFRSF10C, FPR2, IRAK4, CD93, ITGAM, TECPR2
